Paper: PMC9982301
Source: Rummagene, which extracts columns of genes from supplementary tables. Genes are given as human symbols even where the study used another organism, and not in the table's order.

Column: mmc3.xlsx-Table_S3-Table_S3_Dataset_summary_related_to_Table_2
Caption: See also **Table S3.**  Table S3. Dataset summary, related to Table 2
Genes (5): BHLHA15 PTPRC MNDA ERG GYPA
